Paper: PMC5545904
Gene lists read by software from the paper's tables and supplementary files (Rummagene). Names were converted to human gene symbols, whatever the organism studied; row order is not kept.

Column: jad-59-jad170255-s001.xlsx-Genes-Human_Genes
Caption: mouse, by giving the complete gene set as input from each of the models (**Supplementary Table 1**)  Supplementary Table 1Table which included the genes from both mouse and human, which are submitted to DAVID tool for functional annotation of genes for retrieving pathways  Click here for additional data file
Genes (131): ADIPOQ, AGER, AIM2, APOE, APP, ASS1, BACE1, BCHE, BDNF, C5, CASP1, CASP3, CASP8, CASP9, CCL2, CCL3, CCL5, CCR2, CD14, CD200, CD200R1, CD274, CD68, CEBPD, CHI3L1, CHRNA3, CHRNA4, CHRNA5, CHRNA7, CHRNB2, CNR1, CNR2, COX5A, COX8A, CRP, CSF1, CSF2RB, CSF3R, CTNNB1, CTSC, CXCL1, CXCL10, CXCL8, DEFB1, EIF2AK2, FGF1, FGFR2, FPR1, FPR2, GFAP, GLO1, GSK3B, HAGH, HDAC1, HMGB1, HMOX1, HSPB2, HSPB3, HSPB6, HSPB8, ICAM1, ICAM2, IFNA13, IFNG, IGF2, IGFBP2, IL12B, IL13, IL16, IL18, IL1A, IL1B, IL1R1, IL1RN, IL23A, IL33, IL4, IL6, IRF3, ITGAM, LAMP2, MAPK1, MAPK14, MAPK3, MAPK8, MAPT, MIF, MMP14, MSR1, MT-CO2, MYD88, NFE2L2, NFKB1, NLRC4, NLRP1, NLRP3, NOD2, NOS2, PECAM1, PLA2G2A, PLA2G4A, PLA2G7, PLAAT4, PLP1, PPARG, PTGS1, PTGS2, PTX3, PYCARD, S100B, SCARB1, SELL, SELP, SERPINA3, SERPINE1, SLCO2A1, SPHK1, SPHK2, TGFB1, TGFB2, TGFBR1, TLR2, TLR4, TNF, TNFRSF10B, TNFSF10, TRPV1, VEGFA, VEGFB, VEGFC, YME1L1

Column: jad-59-jad170255-s006.xlsx-GE_analysis_of_genes_Fig_3_4-Genes
Caption: 12% of genes were found to be statistically non-significant (p-value >0.05) in both species (**Supplementary Table 6**)  Supplementary Table 6Gene expression of genes from Figs. 3 and 4  Click here for additional data file
Genes (51): AKT1, APP, BCHE, BDNF, C5, CASP1, CASP8, CCL2, CCL3, CCL5, CCR2, CD200, CD200R1, CSF1, CSF3R, CXCL1, CXCL10, CXCL8, GSK3B, HSPB1, HSPB6, HSPB8, IFNG, IL12B, IL13, IL16, IL18, IL1A, IL1B, IL1R1, IL23A, IL4, IL6, INS, LAMP2, MAPT, MTOR, NFKB1, NLRP3, PDPK1, PPARG, PTGS2, RHEB, TGFB1, TGFB2, TNF, TNFRSF10B, TNFSF10, TSC2, VEGFA, VEGFC
